Paper: PMC12078747
Source: Rummagene, which extracts columns of genes from supplementary tables. Genes are given as human symbols even where the study used another organism, and not in the table's order.

Column: 18_2025_5733_MOESM2_ESM.docx-0-Protein_names
Genes (45): ALDH5A1 ATAD3A ATP5F1A ATP5PF BCL2L2-PABPN1 CANX CSTF2 DLD ERCC6L GNAQ H1-4 H2AZ1 H2BC11 HADHA HNRNPA1 HNRNPA2B1 HNRNPA3 HNRNPDL HSPE1 KIF21A KRT18 KRT8 LMNA LMNB2 LRRC59 LSS MOGS MRPS25 NOL10 NONO PLEC PLP2 PMPCB PTRH2 RBM12B RPN1 RRS1 RSAD2 SF3A2 SLC25A32 SRSF1 USP1 VDAC1 VDAC3 VIM

Column: 18_2025_5733_MOESM3_ESM.docx-0-Names
Genes (15): ARF4 CACYBP FN1 FTH1 HSPA8 PDIA3 PRDX1 PSMB2 PSMD11 PSMD14 RHOA SERPINB1 USP10 VCP YWHAB
